Paper: PMC9761959
Source: Rummagene, which extracts columns of genes from supplementary tables. Genes are given as human symbols even where the study used another organism, and not in the table's order.

Column: 12931_2022_2227_MOESM3_ESM.xlsx-combat_edata-m6A-exp-test-Symbol
Caption: significantly differentially expressed in NSCLC samples compared with that in normal controls (Additional file **3**)  Additional file 3. The expression value of 20 m6A-related genes in NSCLC samples and normal controls
Genes (20): FTO, METTL15, IGF2BP3, YTHDC1, WTAP, HNRNPA2B1, YTHDF3, HNRNPC, IGF2BP1, YTHDC2, METTL3, ALKBH5, ZC3H13, RBMX, METTL14, IGF2BP2, YTHDF1, RBM15B, RBM15, YTHDF2

Column: 12931_2022_2227_MOESM8_ESM.xlsx-TCGA-PDL1-m6A-sig-p-cor-Gene_1; 12931_2022_2227_MOESM8_ESM.xlsx-GSE50081-PDL1-m6A-sig-p-cor-Gene_1
Caption: 1H. Correlation analysis between PD-L1 expression and DEMGs expression in TCGA training dataset and GSE500**8**  Additional file 8. Correlation analysis between PD-L1 expression and DEMGs expression
Genes (15): RBMX, RBM15B, IGF2BP2, HNRNPC, METTL14, IGF2BP1, HNRNPA2B1, METTL3, IGF2BP3, ZC3H13, FTO, YTHDF2, METTL15, YTHDF1, RBM15
